Paper: PMC5534763
Gene lists read by software from the paper's tables and supplementary files (Rummagene). Names were converted to human gene symbols, whatever the organism studied; row order is not kept.

Column: gutjnl-2016-312670.nxml--PRR
Genes (11): AIM2, CLEC4E, NOD1, NOD2, TLR1, TLR2, TLR3, TLR4, TLR5, TLR6, TLR9
